Paper: PMC11211077
Source: Rummagene, which extracts columns of genes from supplementary tables. Genes are given as human symbols even where the study used another organism, and not in the table's order.

Column: BioProtoc-14-12-5018.nxml-Table_1-Antibody
Genes (6): BST2, CD63, CLEC7A, P2RY12, PTPRC, TLR2
